Paper: PMC5025555 (part 9 of 25)
Source: Rummagene, which extracts columns of genes from supplementary tables. Genes are given as human symbols even where the study used another organism, and not in the table's order.

Column: 12864_2016_3077_MOESM2_ESM.xlsx-Sheet_S5-Unnamed_52
Genes (526): ABRA, ABT1, ACOD1, ADAM8, ADNP, ADNP2, AFF1, AFF4, AHCTF1, AHR, AKNA, ALX4, ANKRD42, APBB2, APEX1, ARHGEF2, ARID3A, ARID5A, ARID5B, ARNT2, ASH1L, ATF3, ATF4, ATF7IP, ATG7, BACH1, BARHL2, BATF3, BAZ1B, BBS10, BCL10, BCL3, BCL6, BCLAF1, BCOR, BHLHE40, BHLHE41, BMPR1A, BNC2, BRD3, BTAF1, BTG2, CAMK1D, CAPN3, CASK, CBX5, CCND1, CCND2, CCND3, CCNH, CD19, CD36, CDCA4, CDCA7, CDCA7L, CDK5, CDYL, CEBPB, CEBPD, CEP162, CERS4, CFLAR, CHD4, CITED2, CNOT7, CREB3, CREB3L1, CREB3L2, CREB3L4, CREB5, CREBBP, CREM, CRTC3, CRY1, CSRNP1, CTBP1, CTCF, CTDP1, CTNND1, CUX1, DACT1, DAP, DBP, DDX3X, DHX9, DLX2, DMRT1, DOT1L, DPF1, DYRK2, E2F3, EBF1, EBF3, EDA2R, EEF1A1, EGR1, EGR3, ELF1, ELF2, ELK1, ELK3, ELK4, ENC1, ENO1, ENPP2, EP300, EPAS1, ERCC4, ESRRA, ETS1, ETS2, ETV1, ETV2, ETV3, ETV6, FBXW7, FHL2, FOS, FOSB, FOSL2, FOXC1, FOXF1, FOXJ2, FOXK2, FOXN2, FOXO1, FOXO3, FOXO4, FOXO6, FOXP1, FOXP2, FOXP4, FOXQ1, FOXS1, FZD2, GABPB1, GAS7, GATA2, GATA3, GATA4, GATA6, GATAD2A, GBX2, GFI1, GLI1, GLI2, GLI3, GLI4, GLIS2, GLIS3, GPBP1, GPBP1L1, GTF2A1, GTF2H1, GTF2I, GTF2IRD1, HAND2, HCFC1, HDAC7, HES1, HES3, HES4, HEY1, HHEX, HIC1, HIF1A, HIF3A, HIPK2, HIVEP1, HIVEP2, HIVEP3, HLX, HMGA1, HMGA2, HMGB1, HMGB2, HMOX1, HNRNPK, HOXB1, HOXB2, HTT, ICAM1, ID1, ID2, ID3, IKBKB, IKBKG, IL1B, IL6, IRAG1, IRAK3, IRF1, IRF7, IRX3, IRX5, IVNS1ABP, JMY, JUN, JUNB, JUND, JUP, KAT2B, KAT5, KAT6A, KAT6B, KCTD15, KDM3A, KDM5B, KIRREL1, KLF10, KLF11, KLF12, KLF13, KLF14, KLF15, KLF16, KLF2, KLF4, KLF6, KLF7, KLF9, KRAS, LBX2, LCOR, LDB1, LITAF, LMO4, LMX1B, LZTR1, LZTS1, MAFB, MAFF, MAFG, MAFK, MAMSTR, MAPK10, MAPK11, MAPK3, MAX, MAZ, MDFI, MDM2, MECOM, MED13, MED24, MEF2D, MEIS1, MEIS2, MESP2, MET, MGA, MID1, MKKS, MMP14, MNT, MORF4L2, MRPL36, MRTFA, MSC, MSX2, MTDH, MXI1, MYC, MYNN, NAB1, NACC2, NCOA6, NCOR1, NFATC1, NFATC2, NFATC3, NFATC4, NFE2L1, NFE2L2, NFE2L3, NFIA, NFIB, NFIC, NFIL3, NFKB1, NFKB2, NFKBIA, NFKBID, NFKBIZ, NGF, NLK, NOCT, NOD1, NOD2, NPAS1, NPAS2, NR1D1, NR1H2, NR2C1, NR2C2, NR2F1, NR2F2, NR2F6, NR3C1, NR4A2, NR4A3, NR6A1, NTRK1, ORAI1, ORC6, OSR1, PARD6A, PATZ1, PAX2, PAX6, PBX1, PCGF2, PDGFC, PDLIM1, PEG3, PELI1, PER1, PER2, PFDN1, PHC2, PHF20, PHTF2, PIAS1, PIAS4, PIM1, PKD1, PKNOX1, PKNOX2, PLPP3, PLSCR1, PMF1, POGZ, POU3F2, PPARD, PPARG, PPARGC1B, PPP1R13L, PRCC, PRKAA1, PRKCA, PRKCD, PRKD1, PRKD2, PRMT2, PRRX1, PTCH1, PTGIS, PTTG1, RAB23, RAD23B, RARA, RARG, RB1, RBFOX2, RBM14, RCOR1, RCOR2, REL, RELB, RERE, REST, RFX8, RGCC, RIPK1, RIPK2, RIPK4, RLIM, RORA, RUNX2, RXRA, SALL1, SALL4, SDCBP, SF1, SGK1, SIAH1, SIK1, SIN3A, SIRT1, SIRT2, SIX2, SIX5, SKI, SKOR1, SLC2A4RG, SMAD2, SMAD3, SMAD6, SMAD7, SNAI1, SNAI2, SNAPC1, SNAPC2, SOX12, SOX17, SOX4, SOX9, SP1, SP100, SP3, SP4, SP7, SRCAP, SREBF1, SRF, STAT3, STAT6, STK4, STON1, SUB1, SUPT3H, TAB2, TACC1, TACC3, TAF6L, TAX1BP1, TBK1, TBPL2, TBX18, TBX2, TBX20, TCEA2, TCF25, TCF4, TCF7L2, TCFL5, TEAD1, TEAD2, TEAD3, TEF, TFAP4, TFB1M, TFE3, TFEB, TGFB1, TGFBR3, TGIF1, TGIF2, THBS1, TLE1, TLE4, TLR9, TMEM229A, TNFAIP3, TNFSF18, TNFSF4, TP53, TRAF1, TRAF2, TRAF3, TRERF1, TRIB1, TRIB2, TRIM22, TRIM25, TRIM31, TRIM32, TRIM62, TRIM8, TRPS1, TSC22D2, TSC22D3, TSHZ1, TSHZ2, TULP4, TWIST1, TWIST2, UBC, UBE2V1, UBR5, UBTF, USF2, VEGFA, VEZF1, WNT10B, WNT5A, WT1, WWTR1, XBP1, YAP1, YBX1, YWHAZ, YY1, ZBTB1, ZBTB16, ZBTB17, ZBTB20, ZBTB35, ZBTB38, ZC3H12A, ZEB1, ZEB2, ZFHX3, ZFP36L1, ZFP36L2, ZFP82, ZFPM1, ZFPM2, ZHX2, ZKSCAN5, ZMYM2, ZMYND8, ZNF140, ZNF18, ZNF213, ZNF217, ZNF219, ZNF274, ZNF280D, ZNF281, ZNF292, ZNF311, ZNF384, ZNF396, ZNF423, ZNF436, ZNF438, ZNF449, ZNF496, ZNF518B, ZNF521, ZNF628, ZNF668, ZNF782, ZNF81, ZNF90

Column: 12864_2016_3077_MOESM2_ESM.xlsx-Sheet_S5-Unnamed_53
Genes (632): ABT1, ACOD1, ADAM8, ADNP, ADNP2, AFF1, AFF4, AHR, AKNA, ALK, ALX1, ALX3, ALX4, ANKRD42, APBB1, APBB2, ARHGEF2, ARID3A, ARID4A, ARID5A, ARID5B, ARRB2, ASH1L, ATF1, ATF3, ATF4, ATF7IP, ATMIN, ATOH8, BACH1, BACH2, BATF3, BAZ1B, BAZ2A, BCL10, BCL3, BCL6, BCLAF1, BCOR, BEX1, BHLHE40, BHLHE41, BIRC2, BMAL1, BMPR1A, BMX, BNC2, BPTF, BRD3, BRD8, BRF2, BTAF1, BTG2, CAMK1D, CAMK1G, CAMK2A, CASZ1, CAVIN1, CC2D1B, CCND1, CCND2, CCND3, CD19, CDCA4, CDCA7, CDCA7L, CDK5, CDK9, CDX1, CDYL, CEBPB, CEBPD, CEP162, CERS2, CERS4, CERS6, CFLAR, CHD4, CITED2, CITED4, CLOCK, CLU, CMKLR1, CNOT7, CREB1, CREB3, CREB3L1, CREB3L2, CREB3L4, CREB5, CREBBP, CREBRF, CREM, CRTC3, CRY1, CRY2, CSF3, CSRNP1, CTBP1, CTCF, CTDP1, CTNNB1, CTNNBIP1, CTNND1, CUX1, DAB2IP, DAP, DBP, DBX1, DDR2, DDX3X, DEAF1, DEDD, DEDD2, DHX9, DIDO1, DLX2, DMRT1, DOT1L, DRAP1, DYRK2, E2F3, E2F5, EBF1, EBF2, EBF3, EDA2R, EDEM2, EEF1A1, EEF1AKMT3, EGLN1, EGR1, EGR3, EHF, ELF1, ELF2, ELK3, ELK4, EN1, ENO1, ENPP2, EOMES, EP300, ERCC4, ESRRA, ETHE1, ETS1, ETS2, ETV1, ETV2, ETV6, FER, FIZ1, FLNA, FOS, FOSB, FOSL2, FOXC1, FOXC2, FOXD2, FOXF1, FOXF2, FOXG1, FOXJ2, FOXK1, FOXK2, FOXL1, FOXL2, FOXN2, FOXO3, FOXO4, FOXO6, FOXP1, FOXP2, FOXP4, FOXQ1, FZD1, FZD2, FZD4, GABPB1, GABPB2, GAS7, GATA2, GATAD2A, GBX2, GFI1B, GLI1, GLI2, GLI3, GLIS2, GLIS3, GPBP1, GPBP1L1, GRHL1, GRHL2, GRHL3, GSK3B, GTF2A1, GTF2B, GTF2F2, GTF2H5, GTF2IRD1, HAND2, HCFC1, HDAC2, HDAC5, HDAC7, HDAC9, HES1, HES3, HES4, HES6, HEY1, HHEX, HIC1, HIF3A, HIPK2, HIVEP1, HIVEP2, HIVEP3, HLF, HLX, HMGA2, HMGB1, HMOX1, HNRNPK, HRAS, ID1, ID2, ID3, IFI16, IKBKB, IL1B, IL6, IRAK2, IRF1, IRF4, IRF7, IRF9, IRX2, IRX3, IRX5, IVNS1ABP, IWS1, JAZF1, JUN, JUNB, JUND, KAT2B, KAT5, KAT6A, KAT6B, KCTD1, KCTD15, KDM3A, KDM5B, KIRREL1, KLF10, KLF11, KLF12, KLF13, KLF14, KLF15, KLF16, KLF2, KLF4, KLF6, KLF7, KLF9, KRAS, LBX2, LCOR, LDB1, LHX2, LMO4, LMX1B, LZTFL1, LZTS1, MACROH2A1, MAFB, MAFF, MAFG, MAFK, MALT1, MAMSTR, MAPK11, MAPK3, MAPK7, MAPK9, MAX, MAZ, MBD1, MDM2, MED13, MED24, MED27, MEF2C, MEF2D, MEIS2, MEOX2, MESP2, MET, MGA, MID1, MLX, MLXIPL, MMP14, MNT, MORF4L2, MRPL36, MRTFA, MRTFB, MSX2, MTA2, MTDH, MTF2, MTPN, MXI1, MYBL2, MYC, MYD88, MYNN, NAB1, NACC2, NCOA1, NCOA6, NCOR1, NFAT5, NFATC1, NFATC2, NFATC3, NFATC4, NFE2L1, NFE2L3, NFIA, NFIB, NFIC, NFIL3, NFIX, NFKB1, NFKB2, NFKBIA, NFKBIE, NFKBIZ, NFX1, NFYA, NGF, NLK, NOCT, NOD1, NPAS1, NPAS2, NPM1, NR1D1, NR1H2, NR2C1, NR2C2, NR2F1, NR2F2, NR2F6, NR3C1, NR4A2, NR4A3, NR5A2, NR6A1, OCA2, ORAI1, ORAI3, ORC6, OSR1, PARD6A, PATZ1, PAX6, PAX8, PBX3, PDGFC, PEG3, PER1, PER2, PFDN4, PHC2, PHF20, PIAS1, PIAS4, PIM1, PITX2, PKNOX1, PKNOX2, PLAGL2, POLR1G, POU3F3, POU5F1B, PPARD, PPARG, PPARGC1A, PPP1R13L, PRCC, PRDM1, PRDM2, PRDM5, PRKAA1, PRKCA, PRKCD, PRKCE, PRKCH, PRKCQ, PRKD1, PRKD2, PRMT2, PRNP, PRRX1, PRRX2, PSMA6, PSMA7, PTCH1, PTGIS, PTTG1IP, PUF60, RAB23, RARA, RARG, RASSF1, RBFOX2, RBPJ, RCOR1, RCOR2, REL, RELA, RELB, RELT, RERE, REST, RFX5, RFX8, RGCC, RIPK1, RIPK2, RORA, RREB1, RUNX1T1, RXRA, SALL1, SATB2, SDCBP, SF1, SGK1, SIAH1, SIN3A, SIRT1, SIX1, SIX5, SKOR1, SLC2A4RG, SMAD2, SMAD3, SMAD5, SMAD6, SMAD7, SMARCA4, SMARCB1, SNAI1, SNAI2, SND1, SOX11, SOX12, SOX4, SOX9, SP1, SP100, SP2, SP3, SPEN, SRCAP, SREBF1, SREBF2, SRF, SRI, STAT6, STK4, STON1, SUB1, SUPT3H, TAB2, TACC1, TADA2A, TADA2B, TAF10, TAF1C, TAF4, TAF6L, TARDBP, TBK1, TBL1X, TBPL1, TBPL2, TBX15, TBX18, TCEA1, TCEA2, TCF20, TCF25, TCF3, TCF4, TCF7L2, TCFL5, TEAD1, TEAD2, TEAD3, TEAD4, TEF, TFAM, TFAP2A, TFAP2B, TFAP4, TFB1M, TFE3, TFEB, TGFB1, TGFBR3, TGIF1, TGIF2, THBS1, THRB, TICAM1, TLE1, TLE4, TLR4, TLR9, TNFAIP3, TNFSF18, TP53, TRADD, TRAF1, TRAF2, TRAF3, TRAF5, TRERF1, TRIB1, TRIB2, TRIM25, TRIM28, TRIM29, TRIM31, TRIM32, TRIM37, TRIM38, TRIM62, TRIM8, TRPS1, TSC22D2, TSC22D3, TSC22D4, TSHZ1, TTC8, TULP4, TUT4, TWIST1, TWIST2, TXN, UBC, UBE2I, UBE2V1, UBR5, UBTF, USF2, VEGFA, VEZF1, WNT2, WNT5A, WWP2, WWTR1, YAP1, YBX1, YEATS4, YWHAZ, YY1, ZBTB16, ZBTB17, ZBTB20, ZBTB25, ZBTB35, ZBTB38, ZC3H12A, ZEB1, ZEB2, ZFHX3, ZFHX4, ZFP36L1, ZFP36L2, ZFP82, ZFPM2, ZHX2, ZHX3, ZIC2, ZKSCAN2, ZKSCAN4, ZKSCAN5, ZMYND8, ZNF146, ZNF213, ZNF217, ZNF225, ZNF24, ZNF250, ZNF263, ZNF274, ZNF292, ZNF302, ZNF311, ZNF320, ZNF367, ZNF384, ZNF396, ZNF423, ZNF436, ZNF438, ZNF518B, ZNF521, ZNF568, ZNF622, ZNF628, ZNF630, ZNF641, ZNF665, ZNF668, ZNF696, ZNF7, ZNF75D, ZNF789, ZNF83, ZSCAN22, ZXDC

Column: 12864_2016_3077_MOESM2_ESM.xlsx-Sheet_S5-Unnamed_54
Genes (538): ABRA, ABT1, ADAM8, ADNP, ADNP2, AEBP1, AFF1, AFF4, AHR, AKNA, ALX1, ALX4, APBB2, APEX1, ARHGAP35, ARHGEF2, ARID3A, ARID5B, ARNT2, ARRB2, ASH1L, ATF1, ATF4, ATF6, ATG7, BACH1, BACH2, BATF3, BAZ2A, BBS10, BCL10, BCL2L1, BCL3, BCL6, BCLAF1, BCOR, BEX1, BHLHE40, BHLHE41, BMPR1A, BNC2, BTAF1, CAMK1D, CAVIN1, CBX5, CC2D1B, CCND1, CCND2, CCND3, CD19, CD36, CDCA4, CDK5, CDK9, CDKN2A, CDYL, CEBPB, CEBPD, CEP162, CERS2, CERS6, CFLAR, CHD4, CITED2, CITED4, CLU, CMIP, CMKLR1, CNOT7, COMMD7, CREB3, CREB3L1, CREB3L2, CREB3L4, CREB5, CREBBP, CREBRF, CREM, CRTC3, CRY1, CSRNP1, CTBP1, CTCF, CTDP1, CTNNB1, CUX1, DAP, DBP, DBX1, DDR2, DDX3X, DHX9, DLX2, DMRT1, DMRTA1, DOT1L, EBF1, EBF3, EDEM2, EEF1A1, EGR1, EGR3, ELF1, ELF2, ELF4, ELK3, ELOA, ENO1, ENPP2, ENY2, EP300, EPAS1, ERCC4, ESR2, ETS1, ETS2, ETV1, ETV2, ETV3, ETV4, ETV5, ETV6, FBXW7, FOS, FOSB, FOSL2, FOXC1, FOXC2, FOXD1, FOXD2, FOXF1, FOXF2, FOXJ2, FOXJ3, FOXK2, FOXL1, FOXN2, FOXN3, FOXO1, FOXO3, FOXP1, FOXP2, FOXP4, FOXS1, FZD2, FZD4, GABPB1, GAS7, GATA6, GATAD2A, GBX2, GLI1, GLI2, GLI3, GLI4, GLIS3, GPBP1, GREM1, GRHL3, GTF2A1, GTF2B, GTF2H1, GTF2IRD1, HBP1, HCFC1, HDAC2, HDAC5, HDAC7, HDAC9, HES1, HES4, HEY1, HHEX, HIC1, HIF1A, HIF3A, HIPK1, HIPK2, HIVEP1, HIVEP2, HIVEP3, HMG20A, HMGA2, HMGB1, HMOX1, HNRNPK, HOXB1, HSF1, HSF4, HTT, ICAM1, ID1, ID2, ID3, IKBKB, IL1B, IL6, IRAG1, IRAK3, IRF1, IRF7, IRX3, IRX5, IVNS1ABP, IWS1, JMY, JUN, JUNB, JUND, JUP, KAT2B, KAT5, KAT6A, KDM3A, KIRREL1, KLF10, KLF11, KLF12, KLF13, KLF14, KLF15, KLF2, KLF3, KLF4, KLF6, KLF7, KLF9, KRAS, LBX2, LCOR, LDB1, LMO4, LZTS1, MAF, MAFB, MAFF, MAFK, MALT1, MAMSTR, MAPK10, MAPK11, MAPK3, MAPK8, MAX, MAZ, MDFI, MED14, MEF2C, MEF2D, MEIS1, MEIS2, MET, MGA, MID1, MIS18BP1, MMP14, MNT, MORF4L2, MRPL36, MSC, MSX1, MTDH, MXI1, MYB, MYC, MYF6, MYNN, NAB1, NACC2, NCOA6, NCOR1, NEUROD1, NFAT5, NFATC2, NFATC4, NFE2L1, NFE2L3, NFIA, NFIB, NFIC, NFIL3, NFIX, NFKB1, NFKB2, NFKBIA, NFKBIE, NFKBIZ, NFX1, NFYA, NOCT, NOD1, NOD2, NOTCH2, NPAS2, NPM1, NR1D1, NR2C1, NR2C2, NR2F1, NR2F2, NR2F6, NR3C1, NR4A2, NR4A3, NR6A1, NTRK1, ORAI1, ORC6, OSR1, PARD6A, PARP1, PATZ1, PAX6, PBX1, PDGFC, PDLIM1, PELI1, PER1, PHC2, PHF20, PIAS4, PIM1, PITX3, PKD1, PKNOX1, PKNOX2, PLSCR1, PMF1, POLR1G, POU2F1, POU3F2, PPARA, PPARD, PPARGC1B, PPP1R13L, PRCC, PRDM1, PRDM14, PRKAA1, PRKCA, PRKCD, PRKCH, PRKD1, PRKD2, PRMT2, PRNP, PTCH1, PTGIS, PTHLH, PTTG1, PTTG1IP, RARA, RBPJ, RCOR1, REL, RELB, RERE, RFX1, RFX8, RIPK1, RNF10, RNF31, RORA, RPS27A, RREB1, RXRA, SALL4, SCMH1, SF1, SGK1, SIAH1, SIK1, SIM1, SIRT1, SIX2, SIX5, SKI, SKOR1, SMAD2, SMAD3, SMAD6, SMAD7, SMARCB1, SNAI1, SNAI2, SNAPC1, SORT1, SOX11, SOX12, SOX4, SOX5, SOX9, SP100, SP3, SPEN, SPOP, SRCAP, SREBF1, SRF, STAT1, STAT3, STAT6, STK4, SUB1, SUPT3H, SUPT4H1, TAB2, TACC1, TACC3, TAF1C, TAF4, TAF6L, TBK1, TBL1X, TBPL2, TBX15, TBX18, TBX19, TBX2, TCEA2, TCF12, TCF21, TCF25, TCF4, TCF7L2, TEAD1, TEAD3, TEF, TFAM, TFAP4, TFB1M, TFEB, TGFB1, TGFBR3, TGIF1, TGIF2, THRB, TLE1, TLE4, TLR4, TNFAIP3, TNFSF11, TNFSF18, TNFSF4, TRAF2, TRAF3, TRAF6, TRERF1, TRIB1, TRIB2, TRIM13, TRIM22, TRIM25, TRIM26, TRIM32, TRIM62, TRIM8, TRPS1, TRRAP, TSC22D2, TSC22D3, TSC22D4, TSHZ3, TULP4, TWIST1, TWIST2, UBC, UBE2V1, UBR5, UBTF, UFL1, USF1, USF2, VEGFA, WNT16, WNT2, WNT5A, WWTR1, XPC, XPO1, YAF2, YAP1, YBX1, YEATS4, YWHAZ, YY1, ZBTB16, ZBTB17, ZBTB20, ZBTB25, ZBTB35, ZBTB38, ZBTB4, ZC3H12A, ZEB1, ZEB2, ZFAT, ZFHX3, ZFHX4, ZFP36L1, ZFP36L2, ZFPM1, ZFPM2, ZHX2, ZHX3, ZIC1, ZIC2, ZIC3, ZIC5, ZKSCAN3, ZKSCAN5, ZMYM2, ZMYND8, ZNF217, ZNF219, ZNF225, ZNF24, ZNF274, ZNF292, ZNF311, ZNF367, ZNF384, ZNF423, ZNF436, ZNF438, ZNF449, ZNF496, ZNF518B, ZNF521, ZNF622, ZNF628, ZNF668, ZNF7, ZNF789, ZNF81, ZSCAN20, ZSCAN22, ZXDC

Column: 12864_2016_3077_MOESM2_ESM.xlsx-Sheet_S5-Unnamed_55
Genes (314): ABT1, ADAM8, ADNP, ADNP2, ANXA3, APBB2, APEX1, ARID3A, ARID5B, ASPSCR1, ATF1, BACH2, BAZ2A, BCL3, BCL6, BCLAF1, BCOR, BHLHE40, BIRC2, BMPR1A, BRD3, CAMK1D, CARD8, CASZ1, CBX5, CCND1, CCND3, CD19, CD36, CD40, CDK5, CDK9, CDKN2A, CDYL, CEBPB, CEBPD, CERS2, CERS5, CFLAR, CLOCK, CLU, CMIP, CNOT7, CREB3L1, CREB3L4, CREBBP, CREM, CSRNP1, CTCF, CUX1, DAP, DBP, DDX3X, DEAF1, DLX2, DOT1L, DYRK2, E2F3, EEF1A1, EGR1, EGR3, ELF1, ELF2, ELF3, ELF4, ELK3, ENC1, ENO1, EP300, EPAS1, ERCC1, ERCC4, ESR1, ESRRA, ETHE1, ETS1, ETS2, ETV1, FBXW7, FOS, FOSB, FOSL1, FOSL2, FOXF1, FOXJ2, FOXK2, FOXO1, FOXO3, FOXO6, FOXP1, FOXQ1, GATA2, GATAD2A, GLI1, GLIS2, GLIS3, GPBP1, GTF2H1, GTF2H5, HCFC1, HDAC7, HES1, HES2, HES3, HES4, HES6, HEY1, HIC1, HIVEP1, HIVEP2, HMGA1, HMGA2, HMGB1, HMOX1, HNF1B, HNRNPK, HOXA6, HOXA9, HOXB1, HOXB4, HOXB7, HOXC9, HRAS, HTT, ID1, ID2, ID3, IRAG1, IRF1, IRF7, IRX4, JUN, JUNB, JUND, JUP, KAT5, KCTD15, KDM3A, KLF10, KLF11, KLF13, KLF14, KLF6, KLF9, LCOR, LIF, LMO4, LMX1B, MAFF, MALT1, MAMSTR, MAPK11, MAPK9, MAVS, MAX, MAZ, MED13, MED24, MEF2C, MEF2D, MET, METTL21A, MIS18BP1, MLLT10, MNT, MRPL36, MSX1, MSX2, MTDH, MXI1, MYB, MYC, MYNN, NAB2, NEUROD1, NFAT5, NFATC1, NFATC2, NFIA, NFIC, NFIL3, NFKB1, NFKB2, NR2C1, NR2F1, NR2F2, NR3C1, NR4A2, NR4A3, NR6A1, ONECUT3, ORAI1, OVOL1, PATZ1, PAX6, PCGF2, PER1, PHC2, PHF20, PITX1, PKNOX1, POLR1G, POU5F1B, PPARA, PPARGC1B, PPP1R13L, PRCC, PRDM1, PRKAA1, PRKCE, PRKD2, PRMT2, PRNP, PTCH1, PTHLH, RAD23B, RARA, RCOR1, RCOR2, RELA, RERE, REST, RFX3, RFX8, RIPK1, RIPK2, RIPK4, RPS6KA1, SATB2, SCARF1, SCRT1, SF1, SIK1, SIN3A, SIX4, SKOR1, SMAD2, SMAD3, SMAD6, SMAD7, SNAI1, SNAI3, SNAPC2, SOX12, SOX4, SOX9, SP1, SP3, SPEN, SRCAP, SREBF1, SRF, TAB2, TAF4, TAF6L, TBK1, TBPL1, TCEA2, TCF24, TCF25, TCF3, TCF7L2, TCFL5, TEAD1, TEF, TFAP2A, TFAP4, TFCP2, TGIF1, TICAM1, TNFSF18, TRIB1, TRIB2, TRIM25, TRIM38, TRIM62, TRIM8, TSC22D2, TSHZ1, UBC, UBTF, URI1, VAV1, VEGFA, VEZF1, WNT16, YAP1, YWHAZ, YY1, ZBTB38, ZBTB4, ZC3H12A, ZFHX3, ZFHX4, ZFP36L1, ZFP36L2, ZFPM1, ZHX2, ZIC2, ZIC5, ZKSCAN5, ZMYM2, ZMYND8, ZNF217, ZNF274, ZNF311, ZNF367, ZNF398, ZNF438, ZNF628, ZNF668, ZNF696, ZNF83, ZXDC

Column: 12864_2016_3077_MOESM2_ESM.xlsx-Sheet_S5-Unnamed_56
Genes (601): ABRA, ABT1, ACOD1, ADAM8, ADNP, ADNP2, AFF1, AFF4, AGTR2, AHR, AHRR, AIM2, AKNA, ALX1, ANXA3, APBB2, ARHGEF2, ARID3B, ARID5A, ARID5B, ASH1L, ATF1, ATF4, ATF6B, ATF7IP, ATMIN, BACH1, BACH2, BARHL1, BAZ2A, BCL10, BCL3, BCL6, BCLAF1, BCOR, BHLHE40, BHLHE41, BIRC2, BMAL1, BMAL2, BMPR1A, BNC1, BPTF, BRD3, BTAF1, BTG2, CACTIN, CAMK1D, CAMK1G, CAMTA2, CASZ1, CAVIN1, CCND1, CCND2, CCND3, CD19, CDCA4, CDCA7, CDH1, CDK5, CDK9, CDKN2A, CDYL, CEBPA, CEBPB, CEBPD, CERS2, CERS5, CFLAR, CHD4, CITED2, CLU, CMIP, CNOT7, CREB3L1, CREB3L2, CREB3L4, CREB5, CREBBP, CREBRF, CREM, CRY1, CSRNP1, CTCF, CTDP1, CTNNB1, CTNNBIP1, CYLD, DAB2IP, DACH1, DAP, DBP, DBX1, DDX3X, DEAF1, DGKQ, DHX9, DLX2, DMBX1, DMRT1, DMRT2, DMRTA1, DYNC2I1, DYRK2, E2F3, E2F7, ECSIT, EDA2R, EEF1A1, EGR1, EHF, ELF2, ELF3, ELF4, ELK3, ELK4, ELOA, ELOB, ENC1, ENO1, EOMES, EP300, EPAS1, ERCC4, ERG, ESRRA, ETS1, ETS2, ETV1, ETV2, ETV3, ETV3L, ETV4, ETV6, EYA3, FBXW7, FLNA, FOS, FOSB, FOSL1, FOSL2, FOXA2, FOXC1, FOXC2, FOXD2, FOXE1, FOXF2, FOXJ2, FOXJ3, FOXK1, FOXK2, FOXL1, FOXN2, FOXO3, FOXP1, GABPA, GABPB1, GAS6, GATA3, GATA6, GATAD2A, GBX2, GCM1, GFI1B, GLI1, GLI4, GLIS2, GLIS3, GPBP1, GPBP1L1, GPX3, GRHL1, GRHL3, GSK3B, GTF2A1, GTF2F2, GTF2H1, GTF2H5, GTF2I, GTF2IRD1, GTF3C1, GTF3C4, HCFC1, HDAC5, HDAC7, HDAC9, HES1, HES4, HEY1, HEY2, HEYL, HIC1, HIVEP1, HIVEP2, HIVEP3, HLF, HMGA2, HMGN3, HMOX1, HNRNPD, HNRNPK, HOPX, HOXA2, HOXA6, HOXB1, HOXC13, HSF1, HTT, ID1, ID3, IKBKB, IL1B, IL6, IRF1, IRF5, IRF7, IRX2, IRX4, IRX5, ISL1, ISL2, IVNS1ABP, IWS1, JAZF1, JUN, JUNB, JUND, JUP, KAT2B, KAT5, KAT8, KCTD1, KCTD15, KDM3A, KDM5B, KLF10, KLF11, KLF13, KLF14, KLF16, KLF3, KLF4, KLF5, KLF6, KLF7, KLF9, KRAS, LBX2, LCOR, LDB1, LHX1, LHX5, LITAF, LMO4, LMX1B, LZTS1, MAF, MAFB, MAFF, MAFG, MAFK, MALT1, MAP3K10, MAP3K13, MAPK1, MAPK10, MAPK11, MAPK8, MAPK9, MAPKAPK3, MAX, MAZ, MECOM, MED14, MED27, MED30, MEF2C, MEF2D, MEIS1, MET, MID1, MLF1, MLLT10, MNT, MORF4L1, MORF4L2, MRPL36, MRTFA, MSRB2, MSX1, MSX2, MTA2, MTDH, MTPN, MXI1, MYBL2, MYC, MYNN, NAA15, NAB1, NACC2, NCOA6, NFAT5, NFATC1, NFATC3, NFATC4, NFE2L1, NFE2L3, NFIA, NFIB, NFIC, NFIL3, NFIX, NFKB1, NFKB2, NFKBIA, NFKBID, NFKBIE, NFKBIZ, NFX1, NFYA, NFYC, NGF, NHLH2, NKX1-2, NKX6-3, NLK, NOCT, NOD1, NOD2, NOTCH1, NPAS2, NPM1, NR1D1, NR2C2, NR2F2, NR2F6, NR3C1, NR3C2, NR4A2, NR4A3, NR5A2, NR6A1, NRF1, NTHL1, ORAI1, OSR1, OTULIN, OVOL1, PARD6A, PATZ1, PAX9, PBX3, PBX4, PCGF2, PDGFC, PDLIM1, PELI1, PER1, PER2, PFDN1, PHC2, PHF20, PIAS1, PIM1, PITX1, PKNOX1, PLAGL2, PLPP3, PMF1, POLR1G, POLR2B, POLR2E, POU2F1, POU5F1B, PPARA, PPARD, PPARGC1B, PPP1R13L, PRCC, PRDM1, PRDM2, PRKAA1, PRKCA, PRKCD, PRKCH, PRKD2, PRMT2, PRNP, PTCH1, PTEN, PTHLH, PURA, RAD23B, RAF1, RARA, RARG, RB1CC1, RBCK1, RBFOX2, RBPJ, RCOR1, REL, RELB, RELT, RERE, RFX8, RFXAP, RGCC, RIPK1, RIPK4, RNF19A, RNF4, RORA, RPS6KA4, RREB1, RXRA, S100A9, SALL4, SATB2, SCAND3, SCARF1, SF1, SGK1, SHOX2, SIAH1, SIK1, SIM1, SIN3A, SIVA1, SIX4, SIX5, SKI, SKOR1, SLC2A4RG, SMAD2, SMAD3, SMAD4, SMAD6, SMAD7, SNAI2, SNAI3, SNAPC1, SNAPC2, SORT1, SOST, SOX12, SOX15, SOX2, SOX4, SOX9, SP1, SP2, SP3, SP8, SPDEF, SPEN, SRCAP, SREBF1, SRF, SRI, STAT1, STAT3, STAT4, STAT5A, STAT6, STK4, STRN3, SUB1, SUPT3H, SUPT6H, TACC1, TAF4, TAF4B, TAF6L, TBK1, TBL1X, TBPL2, TBX19, TCF20, TCF25, TCF4, TCF7L2, TCFL5, TEAD1, TEAD2, TEAD3, TEF, TFAM, TFAP2A, TFAP2C, TFAP2E, TFAP4, TFB1M, TGFB1, TGIF1, TGIF2, THBS1, THRB, TLE1, TLE4, TLR9, TNFAIP3, TNFRSF10A, TNFRSF11A, TNFSF18, TNIP2, TP63, TRADD, TRAF2, TRAF3, TRERF1, TRIB1, TRIB2, TRIM13, TRIM25, TRIM27, TRIM31, TRIM32, TRIM34, TRIM38, TRIM62, TRIM8, TRRAP, TSC22D2, TSC22D3, TSC22D4, TTC8, TULP4, TUT4, TWIST1, TXN, UBB, UBC, UBE2I, UBE2V1, UBR5, UBTF, USF2, VAV1, VDR, VEGFA, WNT5A, WWP2, WWTR1, XPO1, YAF2, YAP1, YBX1, YEATS4, YWHAZ, YY1, ZBTB1, ZBTB16, ZBTB17, ZBTB35, ZBTB38, ZBTB4, ZBTB48, ZC3H12A, ZC3H8, ZEB2, ZFAT, ZFHX3, ZFP36L1, ZFP36L2, ZFPM1, ZHX1, ZHX2, ZKSCAN1, ZKSCAN5, ZMYM2, ZMYND8, ZNF138, ZNF146, ZNF217, ZNF219, ZNF223, ZNF225, ZNF274, ZNF292, ZNF311, ZNF396, ZNF398, ZNF436, ZNF438, ZNF496, ZNF518B, ZNF622, ZNF623, ZNF628, ZNF668, ZNF696, ZNF7, ZNF750, ZNF770, ZNF782, ZNF814, ZRANB2, ZSCAN22, ZXDC

Column: 12864_2016_3077_MOESM2_ESM.xlsx-Sheet_S5-Unnamed_57
Genes (743): AATF, ADAM8, ADD1, ADNP, ADNP2, AFF1, AGTR2, AHR, AHRR, AIM2, AKNA, AKT1, ALX1, ALX4, ANKRD42, APBB2, APEX1, ARHGEF2, ARID3A, ARID3B, ARID4A, ARID5A, ARID5B, ARNT, ARRB1, ARRB2, ASCC1, ASH1L, ASPSCR1, ATF1, ATF2, ATF3, ATF4, ATF6, ATG7, ATMIN, BACH1, BARHL1, BARX1, BATF3, BAZ1B, BAZ2A, BBS2, BBX, BCL10, BCL11B, BCL3, BCL6, BCLAF1, BCOR, BHLHE40, BHLHE41, BMAL1, BMAL2, BMP7, BMPR1A, BNC1, BNC2, BPTF, BRD3, BRF1, BTAF1, BTG2, CAMK1D, CAMK2A, CASZ1, CAVIN1, CBFA2T2, CBFB, CBX5, CC2D1B, CCND1, CCND3, CD19, CD36, CDCA4, CDCA7L, CDH1, CDK1, CDK2, CDK5, CDK9, CDKN2A, CDX1, CDYL, CEBPA, CEBPB, CEBPD, CEBPE, CERS2, CERS4, CFLAR, CHD4, CITED2, CITED4, CLU, CMIP, CNBP, CNOT7, COMMD7, CREB1, CREB3L1, CREB3L2, CREB3L4, CREB5, CREBBP, CREBRF, CREG1, CREM, CRTC1, CRTC3, CRY1, CSRNP1, CTBP1, CTNNB1, CUX1, DAB2IP, DAP, DBP, DBX1, DDX3X, DEAF1, DEDD, DEDD2, DGKQ, DIDO1, DLX2, DLX3, DLX4, DMRTA2, DR1, DYNC2I1, DYRK2, E2F1, E2F2, E2F3, EBF2, EEF1A1, EGLN1, EGR1, EHF, ELF1, ELF2, ELF3, ELF4, ELK3, ELK4, ELOA, ELOB, EMX2, ENO1, EOMES, EP300, EPAS1, ERCC4, ESRRA, ETHE1, ETS2, ETV3, ETV4, ETV6, EZH2, FER, FHL2, FLNA, FOS, FOSB, FOSL1, FOSL2, FOXC1, FOXC2, FOXE1, FOXF1, FOXF2, FOXJ2, FOXJ3, FOXK1, FOXK2, FOXL1, FOXN1, FOXN2, FOXO1, FOXO3, FOXO4, FOXO6, FOXP1, FOXP2, FOXP4, FOXQ1, FUBP1, FZD1, FZD4, GABPB1, GABPB2, GAS6, GATA2, GATA6, GATAD2A, GATAD2B, GCFC2, GFI1B, GLI1, GLI2, GLI3, GLIS2, GLIS3, GPBP1, GRHL1, GRHL2, GRHL3, GSK3B, GTF2A1, GTF2B, GTF2H5, GTF2I, GTF2IRD1, GTF3A, GTF3C1, HAND1, HBP1, HCFC1, HDAC2, HDAC7, HDAC8, HES1, HES2, HES3, HES4, HES7, HEY1, HEY2, HIC1, HIF1A, HIVEP1, HIVEP2, HIVEP3, HLX, HMG20A, HMGA1, HMGA2, HMGB1, HMGB2, HMOX1, HNRNPD, HNRNPK, HOXA1, HOXA11, HOXA13, HOXA2, HOXA3, HOXA9, HOXB13, HOXB7, HOXC10, HOXC13, HOXC4, HR, HSF1, HSF4, HTT, ID1, ID2, ID3, IKBKB, IL10, IL1B, IL6, IRAG1, IRAK1, IRF1, IRF2, IRF7, IRF8, IRX3, IRX4, IRX5, ISL1, ISL2, IVNS1ABP, IWS1, JAZF1, JDP2, JMY, JUN, JUNB, JUND, JUP, KAT2B, KAT5, KAT6A, KAT6B, KCTD1, KCTD15, KDM1A, KDM3A, KDM5B, KIRREL1, KLF10, KLF11, KLF12, KLF13, KLF14, KLF15, KLF16, KLF17, KLF2, KLF4, KLF5, KLF6, KLF9, LBX2, LCOR, LDB1, LHX2, LHX3, LHX4, LITAF, LMO2, LMO4, LMX1B, LRP8, LZTS1, MAFA, MAFB, MAFF, MAFG, MAFK, MALT1, MAMSTR, MAP2K5, MAP3K10, MAP3K7, MAPK10, MAPK11, MAPK3, MAPK8, MAPK9, MAVS, MAX, MAZ, MECOM, MECP2, MED13, MED14, MED24, MEF2C, MEF2D, MEIS1, MEIS2, MEOX1, MET, METTL21A, MGA, MID1, MIS18BP1, MKKS, MLX, MLXIPL, MNT, MNX1, MORF4L1, MORF4L2, MRPL36, MSL3, MSRB2, MSX2, MTA1, MTA3, MTDH, MTF2, MTPN, MXI1, MYB, MYBL2, MYC, MYNN, MYT1, MZF1, NAB1, NAB2, NACC2, NCOA1, NCOA6, NDP, NEUROD1, NEUROD2, NF1, NFAT5, NFATC1, NFATC2, NFATC3, NFATC4, NFIA, NFIB, NFIC, NFIL3, NFIX, NFKB1, NFKB2, NFKBIA, NFX1, NFYA, NGF, NKX2-6, NKX6-3, NLK, NLRC5, NOCT, NOTCH1, NPAS2, NR1D1, NR2C1, NR2F1, NR2F2, NR2F6, NR3C1, NR4A2, NR4A3, NR5A2, NR6A1, NRF1, NTRK1, ONECUT2, ONECUT3, ORAI1, ORAI3, OSR1, OTULIN, PARD6A, PATZ1, PAX6, PAX8, PBX1, PCBD1, PCGF2, PDLIM1, PELI1, PER2, PFDN1, PHC2, PHF1, PHF20, PHTF2, PIAS1, PIAS4, PIM1, PITX1, PKNOX1, PLA2G10, PLAGL2, PLPP3, PMF1, POGZ, POLR1G, POLR2E, POLR2H, POU2F1, POU3F1, POU5F1B, POU6F1, PPARA, PPARD, PPARG, PPARGC1A, PPP1R13L, PRCC, PRDM1, PRKAA1, PRKCA, PRKCD, PRKCE, PRKCI, PRKCQ, PRKCZ, PRKD2, PRMT2, PRNP, PRRX2, PSIP1, PSMA6, PSMA7, PTCH1, PTGIS, PTTG1IP, PUF60, PURA, PUS1, RAF1, RARA, RARG, RASSF1, RAX2, RB1, RB1CC1, RBBP8, RBCK1, RBFOX2, RBL1, RBL2, RCAN1, RCOR1, RCOR2, REL, RELA, RELB, RELT, RERE, REST, RFX1, RFX3, RFX8, RGCC, RIPK1, RIPK2, RIPK4, RNF10, RNF19A, RNF4, RORC, RPS3, RPS6KA1, RPS6KA4, RREB1, RUNX3, RXRA, SALL4, SATB2, SCAND3, SCMH1, SCML1, SCRT1, SEBOX, SETD6, SGK1, SHH, SHOX2, SIAH1, SIGIRR, SIK1, SIM1, SIM2, SIN3A, SIRT1, SIRT2, SIRT6, SIX2, SIX5, SKI, SKOR1, SLC2A4RG, SMAD2, SMAD3, SMAD4, SMAD6, SMAD7, SMARCA5, SMARCB1, SNAI1, SNAI2, SNAI3, SNAPC2, SNAPC5, SND1, SORT1, SOX10, SOX12, SOX13, SOX17, SOX4, SOX9, SP1, SP100, SP2, SP3, SPEN, SPHK1, SPI1, SRCAP, SREBF1, SREBF2, SRF, SRI, STAT3, STAT5B, STAT6, STK4, STRN3, SUB1, SUPT3H, SUPT4H1, TAB2, TACC3, TADA3, TAF10, TAF12, TAF1B, TAF1C, TAF4, TAF5L, TAF6L, TAF9, TBK1, TBL1X, TBPL2, TBX1, TBX2, TBX20, TBX3, TBX6, TCEAL1, TCF20, TCF21, TCF24, TCF25, TCF3, TCF7L2, TCFL5, TEAD1, TEAD2, TEAD3, TEAD4, TEF, TFAP2A, TFAP2C, TFAP4, TFB1M, TFCP2, TFE3, TFEB, TFEC, TGFB1, TGFBR3, TGIF1, TGIF2, TGIF2LX, THRB, TICAM1, TLR4, TNFRSF10A, TNFRSF11A, TNFSF18, TNFSF4, TONSL, TP53, TP63, TRAF2, TRAF3, TRAF5, TRAF6, TRERF1, TRIB1, TRIM14, TRIM25, TRIM27, TRIM28, TRIM31, TRIM32, TRIM52, TRIM8, TSC22D1, TSC22D2, TSC22D3, TSC22D4, TSHZ2, TUT4, TWIST2, TXN, UBC, UBE2I, UBE2N, UBE2V1, UBP1, UBR5, UBTF, UNCX, USF2, VAV1, VDR, VEGFA, VEZF1, WNT5A, WT1, WWP2, WWTR1, XPC, XPO1, YAP1, YBX1, YWHAZ, YY1, ZBTB1, ZBTB20, ZBTB33, ZBTB35, ZBTB38, ZBTB48, ZC3H12A, ZEB1, ZEB2, ZFHX3, ZFHX4, ZFP36L1, ZFP36L2, ZFPM1, ZHX1, ZHX2, ZIC2, ZIC5, ZKSCAN4, ZKSCAN5, ZMYM2, ZMYND8, ZNF12, ZNF148, ZNF205, ZNF217, ZNF260, ZNF263, ZNF274, ZNF280D, ZNF281, ZNF292, ZNF302, ZNF367, ZNF384, ZNF396, ZNF398, ZNF41, ZNF438, ZNF467, ZNF488, ZNF496, ZNF622, ZNF623, ZNF628, ZNF629, ZNF639, ZNF668, ZNF696, ZNF770, ZNF789, ZRANB2, ZXDA

Column: 12864_2016_3077_MOESM2_ESM.xlsx-Sheet_S5-Unnamed_58
Genes (630): AATF, ABT1, ADAM8, ADNP, ADNP2, AFF4, AHR, AHRR, AKNA, AKT1, ALX1, ALX4, ANKRD42, ARHGEF2, ARID3A, ARID3B, ARID5A, ARNT, ARRB1, ASH1L, ASPSCR1, ATF1, ATF3, ATF6, ATF7IP, ATMIN, ATOH8, BACH1, BARHL1, BAZ1B, BAZ2A, BBS2, BCL10, BCL3, BCL6, BCOR, BHLHE40, BMAL1, BMPR1A, BPTF, BRD3, BRF1, BTAF1, CAMK1D, CAMK2A, CARD11, CARD14, CASZ1, CAVIN1, CBFA2T2, CBX5, CC2D1B, CCDC89, CCND1, CCND3, CD19, CDC5L, CDCA4, CDCA7, CDCA7L, CDH1, CDK2, CDK5, CDK7, CDK9, CDYL, CEBPB, CEBPD, CEP162, CERS2, CERS4, CERS5, CHD4, CIRSR, CITED4, CLOCK, CLU, CMIP, CNBP, CNOT7, CNOT8, CREB3, CREB3L1, CREB3L2, CREBBP, CREBRF, CREM, CRTC1, CRTC2, CRTC3, CRY1, CRY2, CSNK2A2, CSNK2B, CSRNP1, CSRNP2, CTBP1, CTDP1, CTNNBIP1, CUX1, CYLD, DAB2IP, DACT1, DBP, DBX1, DDR2, DDX3X, DEAF1, DEDD2, DGKQ, DHX9, DLX2, DMBX1, DMRTA1, DOT1L, DPF1, DRGX, DROSHA, DYNC2I1, DYRK2, E2F1, E2F2, E2F3, E2F6, ECSIT, EEF1A1, EGR1, EGR3, ELF2, ELF3, ELK3, ELK4, ELOA, ELOB, EMX1, EMX2, ENO1, ENY2, EP300, EPAS1, ESRRA, ETV5, FHL2, FLNA, FOS, FOSB, FOSL1, FOSL2, FOXC1, FOXC2, FOXD1, FOXF1, FOXF2, FOXJ2, FOXJ3, FOXK1, FOXK2, FOXL1, FOXN1, FOXN2, FOXN4, FOXO1, FOXO3, FOXO6, FOXP2, FOXP4, FOXQ1, FZD2, GABPB1, GAS6, GAS7, GATA2, GATA6, GATAD2A, GBX2, GFI1B, GLI1, GLI2, GLI3, GLI4, GLIS2, GLIS3, GPBP1, GRHL1, GRHL3, GSX1, GTF2A1, GTF2A1L, GTF2H5, GTF2I, GTF2IRD1, GTF3A, GTF3C1, HAND1, HDAC1, HDAC2, HDAC5, HDAC7, HDAC9, HES1, HES4, HES6, HIC1, HIF3A, HIVEP1, HIVEP2, HLTF, HLX, HMGA1, HMGA2, HMGB1, HNF4A, HOXA1, HOXA11, HOXA13, HOXA2, HOXA3, HOXB4, HOXB6, HOXC11, HOXC13, HOXC5, HOXC9, HRAS, HSF1, HSF4, HTT, ID1, ID2, ID3, IKBKB, IKZF4, IL33, IL6, IRAG1, IRF1, IRF2, IRF7, IRF8, IRF9, IRX1, IRX3, IRX4, ISL1, ISL2, IVNS1ABP, IWS1, JDP2, JUN, JUNB, JUND, JUP, KAT2B, KAT5, KAT6A, KAT6B, KAT8, KCTD1, KDM3A, KDM5B, KLF10, KLF11, KLF12, KLF13, KLF16, KLF2, KLF3, KLF4, KLF9, LBX2, LCOR, LDB1, LHX2, LHX4, LIF, LITAF, LMO2, LMO4, LMX1B, LRP8, MAD2L2, MAF, MAFA, MAFB, MAFF, MAFG, MAFK, MAMSTR, MAP2K5, MAP3K10, MAP3K13, MAP3K7, MAPK11, MAPK14, MAPK3, MAPK7, MAPK8, MAVS, MAX, MAZ, MBTPS1, MDM2, MECOM, MED12, MED13, MED14, MED24, MED27, MEF2D, MEIS2, MESP1, METTL21A, MGA, MID1, MLX, MLXIPL, MNT, MNX1, MRPL36, MSL3, MSRB2, MSX2, MTA1, MTA2, MTA3, MXI1, MYBBP1A, MYBL2, MYC, MYNN, MZF1, NAB2, NACC2, NCOA6, NDP, NFAT5, NFATC1, NFATC2, NFATC3, NFIA, NFIC, NFIL3, NFKB2, NFKBIA, NFKBID, NFKBIZ, NFX1, NFYA, NGF, NOCT, NOD1, NOTCH1, NPAS1, NPAS2, NPM1, NR1D1, NR2C1, NR2C2, NR2F1, NR2F2, NR2F6, NR3C1, NR4A2, NR4A3, NR5A1, NR6A1, NRF1, NTRK1, ONECUT3, ORAI1, OSR1, PAX3, PAX6, PBX1, PBX3, PCBD1, PER1, PER2, PFDN4, PGR, PHC2, PHF20, PHTF1, PIAS1, PIAS4, PIM1, PITX1, PKNOX1, PLPP3, PMF1, POGZ, POLR1G, POLR2B, POU2F1, POU3F1, POU5F1B, POU6F1, PPARA, PPARG, PPP1R13L, PRCC, PRKAA1, PRKCA, PRKCD, PRKCE, PRKCH, PRKD2, PRMT2, PRNP, PRRX2, PSMA6, PSMA7, PTCH1, PTGIS, PTTG1IP, PUF60, PURA, RASSF1, RAX2, RB1CC1, RBBP8, RBFOX2, RBL1, RBPJ, RCOR1, RCOR2, RELA, RELB, RERE, REST, RFX1, RFX3, RFX8, RIPK1, RIPK4, RNF10, RNF31, RNF4, RORC, RPS3, RPS6KA1, RPS6KA4, RPTOR, RUNX3, RXRA, SALL4, SCMH1, SCRT1, SETD6, SGK1, SHH, SIAH1, SIK1, SIM1, SIM2, SIN3A, SIRT1, SIX2, SIX5, SKI, SKOR1, SLC2A4RG, SMAD3, SMAD6, SMAD7, SNAI1, SNAI2, SNAI3, SNAPC2, SOX10, SOX11, SOX12, SOX13, SOX4, SOX8, SOX9, SP1, SP2, SP3, SP4, SP7, SPEN, SPHK1, SPI1, SRCAP, SREBF1, SREBF2, SRF, STAT3, STAT5A, STAT5B, STRN3, SUB1, SUPT4H1, SUPT6H, TAB2, TACC3, TADA2A, TADA3, TAF1, TAF12, TAF1B, TAF1C, TAF1D, TAF2, TAF4, TAF5L, TAF6, TAF6L, TARDBP, TBK1, TBL1X, TBX1, TBX20, TBX3, TBX6, TCF20, TCF25, TCF3, TCF7L2, TEAD1, TEAD2, TEAD3, TEAD4, TEF, TFAM, TFAP2A, TFAP2C, TFAP4, TFCP2, TFE3, TFEB, TFEC, TGFB1, TGFBR3, TGIF1, TGIF2, THRB, TICAM1, TNFAIP3, TNFRSF11A, TNFRSF4, TNFSF11, TNFSF4, TP53, TRAF2, TRAF3, TRAF5, TRERF1, TRIB1, TRIB2, TRIM14, TRIM25, TRIM32, TRIM37, TRIM38, TRIM62, TRIM8, TSC22D2, TSC22D3, TSC22D4, TSHZ1, TWIST2, TXN, UBE2I, UBTF, URI1, USF2, VAV1, VDR, VEGFA, VEZF1, WFS1, WT1, WWP2, WWTR1, XRCC6, YAP1, YEATS4, YWHAZ, YY1, ZBTB17, ZBTB25, ZBTB35, ZC3H12A, ZFAT, ZFHX3, ZFP36L1, ZFP36L2, ZFP37, ZFPM1, ZGPAT, ZHX1, ZHX2, ZHX3, ZIC2, ZIC5, ZKSCAN4, ZKSCAN5, ZMYND8, ZNF117, ZNF217, ZNF219, ZNF250, ZNF263, ZNF274, ZNF287, ZNF292, ZNF302, ZNF311, ZNF367, ZNF384, ZNF398, ZNF41, ZNF438, ZNF446, ZNF467, ZNF496, ZNF573, ZNF605, ZNF623, ZNF628, ZNF668, ZNF696, ZNF7, ZNF770, ZNF83, ZRANB2, ZSCAN22, ZXDC
